Paper: PMC7347869 (part 1 of 2)
Source: Rummagene, which extracts columns of genes from supplementary tables. Genes are given as human symbols even where the study used another organism, and not in the table's order.

Column: 42003_2020_1077_MOESM3_ESM.xlsx-Sup_Data_9-Unnamed_6
Caption: We received resected tumor materials from n = **1**  Supplementary Data
Genes (448): ABCC2, ABLIM1, ABRAXAS2, ACADSB, ACSL5, ACSM6, ACTA2, ACTR1A, ADAM12, ADAM8, ADAMTS14, ADD3, ADGRA1, ADIRF, ADK, ADRA2A, ADRB1, AFAP1L2, AIFM2, ALDH18A1, ANAPC16, ANKRD1, ANKRD2, ANKRD22, ANXA11, ANXA7, AP3M1, ARHGAP19, ARL3, ARMH3, ARMS2, AS3MT, ASCC1, ATAD1, ATE1, ATOH7, ATP5MK, ATRNL1, AVPI1, BAG3, BCCIP, BLNK, BLOC1S2, BMPR1A, BNIP3, BORCS7, BTAF1, BTBD16, BTRC, BUB3, C10orf120, C10orf62, C10orf88, C10orf90, C10orf95, CACUL1, CALHM1, CALHM2, CALY, CAMK2G, CASP7, CC2D2B, CCAR1, CCDC172, CCDC186, CCNJ, CCSER2, CDH23, CDHR1, CEP55, CFAP43, CFAP46, CFAP58, CFAP70, CH25H, CHCHD1, CHST15, CHST3, CHUK, CLRN3, CNNM1, CNNM2, COL13A1, COL17A1, COMTD1, COX15, CPEB3, CPN1, CPXM2, CRTAC1, CTBP2, CTNNA3, CUEDC2, CUTC, CUZD1, CWF19L1, CYP17A1, CYP26A1, CYP26C1, CYP2C18, CYP2C19, CYP2C8, CYP2C9, CYP2E1, DCLRE1A, DDIT4, DDX21, DDX50, DENND10, DHX32, DLG5, DMBT1, DNA2, DNAJB12, DNAJC12, DNAJC9, DNMBP, DNTT, DOCK1, DPCD, DPYSL4, DUSP29, DUSP5, DUX4, DYDC1, DYDC2, EBF3, ECD, ECHS1, EDRF1, EEF1AKMT2, EGR2, EIF3A, EIF4EBP2, EIF5AL1, ELOVL3, EMX2, ENTPD1, ENTPD7, ERLIN1, EXOC6, EXOSC1, FAM204A, FAM241B, FAM24A, FAM24B, FAM53B, FANK1, FAS, FBXL15, FBXW4, FFAR4, FGF8, FGFBP3, FGFR2, FHIP2A, FOXI2, FRA10AC1, FRAT1, FRAT2, FRG2B, FUOM, GBF1, GFRA1, GHITM, GLRX3, GLUD1, GOLGA7B, GOT1, GPAM, GPR15LG, GPR26, GRID1, GRK5, GSTO1, GSTO2, HABP2, HECTD2, HELLS, HERC4, HHEX, HIF1AN, HK1, HKDC1, HMX2, HMX3, HNRNPH3, HOGA1, HPS1, HPS6, HPSE2, HSPA12A, HTR7, HTRA1, IDE, IFIT1, IFIT1B, IFIT2, IFIT3, IFIT5, IKZF5, INA, INPP5A, INPP5F, INSYN2A, ITPRIP, JAKMIP3, JMJD1C, KAT6B, KAZALD1, KCNIP2, KCNK18, KCNMA1, KIF11, KIF20B, KIFBP, KNDC1, LBX1, LCOR, LDB1, LDB3, LGI1, LHPP, LIPA, LIPF, LIPJ, LIPK, LIPN, LOXL4, LRIT1, LRIT2, LRMDA, LRRC20, LRRC27, LRRTM3, LZTS2, MACROH2A2, MAT1A, MCMBP, MCU, MGMT, MICU1, MINPP1, MKI67, MMP21, MMRN2, MMS19, MORN4, MRPL43, MRPS16, MSS51, MTG1, MXI1, MYOF, MYOZ1, MYPN, NANOS1, NDST2, NDUFB8, NEURL1, NEUROG3, NFKB2, NHLRC2, NKX2-3, NKX6-2, NOC3L, NODAL, NOLC1, NPFFR1, NPM3, NPS, NRAP, NRBF2, NRG3, NSMCE4A, NT5C2, NUDT13, NUTM2A, NUTM2D, OAT, OGA, OIT3, OPALIN, OPN4, P4HA1, PALD1, PANK1, PAOX, PAPSS2, PAX2, PBLD, PCBD1, PCGF5, PCGF6, PDCD11, PDCD4, PDE6C, PDLIM1, PDZD7, PDZD8, PGAM1, PI4K2A, PIK3AP1, PITX3, PKD2L1, PLA2G12B, PLAC9, PLAU, PLCE1, PLEKHA1, PLEKHS1, PLPP4, PNLIP, PNLIPRP1, PNLIPRP2, PNLIPRP3, POFUT4, POLL, POLR3A, PPA1, PPIF, PPP1R3C, PPP2R2D, PPP3CB, PPRC1, PRAP1, PRDX3, PRF1, PRLHR, PRXL2A, PSAP, PSD, PSTK, PTEN, PTPRE, PWWP2B, PYROXD2, R3HCC1L, RAB11FIP2, RBP4, REEP3, RGR, RGS10, RNLS, RPP30, RPS24, RRP12, RUFY2, SAMD8, SAR1A, SCD, SEC23IP, SEC24C, SEC31B, SEMA4G, SFR1, SFRP5, SFTPA1, SFTPA2, SFTPD, SFXN2, SFXN3, SFXN4, SGPL1, SH2D4B, SH3PXD2A, SHLD2, SHOC2, SHTN1, SIRT1, SLC16A12, SLC18A2, SLC25A16, SLC25A28, SLC29A3, SLC35G1, SLC68A1, SLF2, SLIT1, SLK, SMC3, SMNDC1, SNCG, SORBS1, SORCS1, SORCS3, SPMIP5, SPOCK2, SPRN, SRGN, STAMBPL1, STK32C, STN1, STOX1, SUFU, SUPV3L1, SYCE1, SYNPO2L, TACC2, TACR2, TAF5, TBATA, TBC1D12, TCERG1L, TCF7L2, TCTN3, TDRD1, TECTB, TET1, TIAL1, TLL2, TLX1, TM9SF3, TMEM254, TNKS2, TRIM8, TRUB1, TSPAN14, TSPAN15, TUBGCP2, TYSND1, UBTD1, UNC5B, UROS, USP54, UTF1, VAX1, VCL, VDAC2, VENTX, VPS26A, VSIR, VTI1A, VWA2, WAPL, WBP1L, WNT8B, XPNPEP1, ZCCHC24, ZDHHC16, ZDHHC6, ZFYVE27, ZMIZ1, ZNF503, ZNF511, ZNF518A, ZRANB1, ZSWIM8

Column: 42003_2020_1077_MOESM3_ESM.xlsx-Sup_Data_9-Unnamed_8
Caption: We received resected tumor materials from n = **1**  Supplementary Data
Genes (110): ABCA3, AMDHD2, ANTKMT, ARHGDIG, ATP6V0C, AXIN1, BAIAP3, BRICD5, C1QTNF8, CACNA1H, CAPN15, CASKIN1, CCDC78, CCNF, CEMP1, CHTF18, CIAO3, CLCN7, CRAMP1, DECR2, DNASE1L2, E4F1, ECI1, ELOB, EME2, FAHD1, FAM234A, FBXL16, GFER, GNG13, GNPTG, HAGH, HAGHL, HBA1, HBA2, HBM, HBQ1, HBZ, HS3ST6, IFT140, IGFALS, KCTD5, LMF1, LUC7L, MAPK8IP3, MCRIP2, MEIOB, METRN, METTL26, MLST8, MPG, MRPL28, MRPS34, MSLN, MSRB1, NDUFB10, NHERF2, NME3, NME4, NOXO1, NPRL3, NPW, NTHL1, NTN3, NUBP2, PDIA2, PDPK1, PGAP6, PIGQ, PKD1, POLR3K, PRSS27, PRSS33, RAB11FIP3, RAB26, RAB40C, RGS11, RHBDF1, RHBDL1, RHOT2, RNF151, RNPS1, RPL3L, RPS2, RPUSD1, SNRNP25, SOX8, SPSB3, SRRM2, SSTR5, STUB1, SYNGR3, TBC1D24, TBL3, TEDC2, TELO2, TMEM204, TPSAB1, TPSB2, TPSD1, TPSG1, TRAF7, TSC2, TSR3, UBE2I, UNKL, WDR24, WDR90, WFIKKN1, ZNF598

Column: 42003_2020_1077_MOESM3_ESM.xlsx-Sup_Data_9-Unnamed_11
Caption: We received resected tumor materials from n = **1**  Supplementary Data
Genes (33): AGPAT5, ANGPT2, ARHGEF10, CLN8, CSMD1, DEFA1, DEFA3, DEFA4, DEFA5, DEFA6, DEFB1, DEFB103A, DEFB103B, DEFB104A, DEFB104B, DEFB105A, DEFB105B, DEFB106A, DEFB106B, DEFB107A, DEFB107B, DLGAP2, ERICH1, FBXO25, KBTBD11, MCPH1, MYOM2, OR4F21, SPAG11A, SPAG11B, TDRP, XKR5, ZNF596

Column: 42003_2020_1077_MOESM3_ESM.xlsx-Sup_Data_9-Unnamed_12
Caption: We received resected tumor materials from n = **1**  Supplementary Data
Genes (162): ACTC1, AFG2B, APBA2, AQR, ARHGAP11A, ARHGAP11B, ATP10A, AVEN, B2M, BAHD1, BLOC1S6, BMF, BUB1B, CAPN3, CATSPER2, CCDC32, CCDC9B, CCNDBP1, CDAN1, CDIN1, CHAC1, CHRFAM7A, CHRM5, CHRNA7, CHST14, CKMT1A, CKMT1B, COXFA4L3, CTDSPL2, CYFIP1, DISP2, DLL4, DNAJC17, DPH6, DUOX1, DUOX2, DUOXA1, DUOXA2, EHD4, EIF2AK4, EIF3J, ELL3, EMC4, EMC7, EPB42, EXD1, FAN1, FMN1, FRMD5, FSIP1, GABRA5, GABRB3, GABRG3, GANC, GATM, GCHFR, GJD2, GOLGA8A, GOLGA8B, GOLGA8G, GOLM2, GPR176, GREM1, HAUS2, HERC2, HYPK, INO80, ITPKA, IVD, KATNBL1, KLF13, KNL1, KNSTRN, LCMT2, LPCAT4, LRRC57, LTK, MAGEL2, MAP1A, MAPDA, MAPKBP1, MEIS2, MFAP1, MGA, MKRN3, MTMR10, NDN, NDUFAF1, NIPA1, NIPA2, NOP10, NPAP1, NSMCE3, NUSAP1, NUTM1, OCA2, OIP5, OR4M2, OR4N4, OTUD7A, PAK6, PDIA3, PGBD4, PLA2G4B, PLA2G4D, PLA2G4E, PLA2G4F, PLCB2, POTEB, PPIP5K1, PPP1R14D, RAD51, RASGRP1, RHOV, RMDN3, RPAP1, RPUSD2, RTF1, RYR3, SCG5, SERF2, SERINC4, SHF, SLC12A6, SLC28A2, SLC30A4, SNAP23, SNRPN, SNURF, SORD, SPG11, SPINT1, SPRED1, SPTBN5, SQOR, SRP14, STRC, TERB2, TGM5, TGM7, THBS1, TJP1, TMCO5A, TMEM62, TMEM87A, TP53BP1, TRIM69, TRPM1, TSLIG3B, TTBK2, TUBGCP4, TUBGCP5, TYRO3, UBE3A, UBR1, VPS18, VPS39, WDR76, ZFYVE19, ZNF106, ZNF770, ZSCAN29

Column: 42003_2020_1077_MOESM3_ESM.xlsx-Sup_Data_9-Unnamed_13
Caption: We received resected tumor materials from n = **1**  Supplementary Data
Genes (667): AADAT, AASDH, ABCE1, ABCG2, ABHD18, ABLIM2, ABRAXAS1, ACOX3, ACSL1, ADAD1, ADAM29, ADAMTS3, ADD1, ADGRA3, ADGRL3, ADH1A, ADH1B, ADH1C, ADH4, ADH5, ADH6, ADH7, ADRA2C, AFAP1, AFF1, AFG2A, AFM, AFP, AGA, AIMP1, ALB, ALPK1, AMBN, AMTN, ANAPC10, ANAPC4, ANK2, ANKRD17, ANKRD37, ANKRD50, ANTXR2, ANXA10, ANXA3, ANXA5, AP1AR, APBB2, ARAP2, AREG, ARFIP1, ARHGAP10, ARHGAP24, ARL9, ARSJ, ART3, ASB5, ASIC5, ASPNAT, ATOH1, ATP10D, ATP5ME, ATP8A1, BANK1, BBS12, BBS7, BDH2, BEND4, BLOC1S4, BLTP1, BMP2K, BMP3, BMPR1B, BOD1L1, BST1, BTC, C1QTNF7, C4orf17, C4orf33, C4orf36, CABS1, CAMK2D, CASP3, CASP6, CBR4, CC2D2A, CCDC110, CCDC149, CCKAR, CCNA2, CCNG2, CCNI, CD38, CDKL2, CDKN2AIP, CDS1, CENPC, CENPE, CENPU, CEP135, CEP44, CFAP184, CFAP299, CFAP97, CFI, CHIC2, CHRNA9, CISD2, CLCN3, CLDN22, CLGN, CLNK, CLOCK, CLRN2, CNGA1, CNOT6L, COL25A1, COMMD8, COPS4, COQ2, CORIN, COX18, COX7B2, CPE, CPEB2, CPLX1, CPZ, CRACD, CRMP1, CSN1S1, CSN2, CSN3, CTBP1, CTSO, CXCL1, CXCL10, CXCL11, CXCL13, CXCL2, CXCL3, CXCL5, CXCL6, CXCL8, CXCL9, CXXC4, CYP2U1, CYP4V2, CYTL1, DAPP1, DCAF16, DCAF4L1, DCHS2, DCK, DCLK2, DCTD, DCUN1D4, DDIT4L, DDX60, DDX60L, DEFB131A, DGKQ, DHX15, DKK2, DMP1, DNAJB14, DOK7, DRD5, DSPP, DUX4, EDNRA, EGF, EIF4E, ELF2, ELMOD2, ELOVL6, EMCN, ENAM, ENOPH1, ENPEP, ENPP6, EPGN, EPHA5, EREG, ETFDH, ETNPPL, EVC, EVC2, EXOC1, EXOSC9, F11, FABP2, FAM114A1, FAM13A, FAM149A, FAM193A, FAM241A, FAM53A, FAT4, FBXL5, FBXO8, FBXW7, FDCSP, FGA, FGB, FGF2, FGF5, FGFBP1, FGFBP2, FGFR3, FGFRL1, FGG, FHDC1, FIP1L1, FNIP2, FRAS1, FRG1, FRG2, FRYL, FSTL5, G3BP2, GAB1, GABRA2, GABRA4, GABRB1, GABRG1, GAK, GALNT17, GALNT7, GAR1, GASK1B, GATB, GBA3, GC, GK2, GLRA3, GLRB, GNPDA2, GNRHR, GPM6A, GPR78, GPRIN3, GRIA2, GRID2, GRK4, GRPEL1, GRSF1, GSTCD, GSX2, GUCY1A1, GUCY1B1, GUF1, GYPA, GYPB, GYPE, H2AZ1, HADH, HAND2, HAUS3, HELQ, HELT, HERC3, HERC5, HERC6, HGFAC, HHIP, HMGB2, HNRNPD, HNRNPDL, HOPX, HPF1, HPGD, HPSE, HS3ST1, HSD17B11, HSD17B13, HSPA4L, HTN1, HTN3, HTRA3, HTT, IBSP, IDUA, IGFBP7, IL15, IL2, IL21, ING2, INPP4B, INTS12, INTU, IRF2, JADE1, JAKMIP1, JCHAIN, KCNIP4, KCTD8, KDR, KIAA0232, KIT, KLB, KLF3, KLHL2, KLHL5, KLHL8, KLKB1, LAMTOR3, LAP3, LARP1B, LARP7, LCORL, LDB2, LEF1, LETM1, LGI2, LIAS, LIMCH1, LIN54, LNX1, LRAT, LRBA, LRIT3, LRP2BP, LRPAP1, LSM6, LYAR, MAB21L2, MAD2L1, MAEA, MAML3, MAN2B2, MANBA, MAP9, MAPK10, MCUB, MED28, MEPE, METAP1, MFAP3L, MFSD8, MGARP, MGST2, MMAA, MMRN1, MND1, MOB1B, MRFAP1, MRFAP1L1, MRPL1, MRPS18C, MSMO1, MSX1, MTHFD2L, MTNR1A, MTTP, MUC7, MXD4, MYL5, MYOZ2, N4BP2, NAA11, NAA15, NAAA, NAF1, NAP1L5, NCAPG, NDNF, NDST3, NDST4, NDUFC1, NEIL3, NEK1, NELFA, NEUROG2, NFKB1, NFXL1, NIPAL1, NKX3-2, NKX6-1, NMU, NOA1, NOAZFP, NOCT, NOP14, NPFFR2, NPNT, NPY1R, NPY2R, NPY5R, NR3C2, NSD2, NSG1, NSUN7, NUDT6, NUDT9, NUP54, OCIAD1, OCIAD2, ODAM, ODAPH, OPRPN, OSTC, OTOP1, OTUD4, PABPC4L, PACRGL, PAICS, PALLD, PAPSS1, PAQR3, PARM1, PCDH10, PCDH18, PCDH7, PCGF3, PDCL2, PDE5A, PDE6B, PDGFC, PDGFRA, PDHA2, PDLIM3, PDLIM5, PDS5A, PF4, PF4V1, PGCKA1, PGM2, PGRMC2, PHOX2B, PI4K2B, PIGG, PIGY, PITX2, PKD2, PLA2G12A, PLAC8, PLK4, PLRG1, POLN, POLR2B, POU4F2, PPA2, PPARGC1A, PPAT, PPBP, PPEF2, PPID, PPM1K, PPP2R2C, PPP3CA, PRDM5, PRDM8, PRIMPOL, PRKG2, PROM1, PRR27, PRSS12, PRSS48, PSAPL1, PTPN13, PTTG2, QDPR, QRFPR, RAB28, RAB33B, RAP1GDS1, RAPGEF2, RASGEF1B, RASL11B, RASSF6, RBM46, RBM47, RBPJ, RCHY1, RELL1, REST, RFC1, RGS12, RHOH, RNF150, RNF175, RNF212, RNF4, RPL34, RPL9, RPS3A, RRH, RUFY3, RWDD4, RXFP1, S100P, SAP30, SCARB2, SCD5, SCFD2, SCLT1, SCOC, SCRG1, SDAD1, SEC24B, SEC24D, SEC31A, SEPSECS, SETD7, SFRP2, SGCB, SGMS2, SH3BP2, SH3D19, SH3RF1, SH3TC1, SHROOM3, SLAIN2, SLBP, SLC10A4, SLC10A6, SLC10A7, SLC25A31, SLC25A4, SLC26A1, SLC2A9, SLC30A9, SLC34A2, SLC39A8, SLC49A3, SLC4A4, SLC75A1, SLC7A11, SLC9B1, SLC9B2, SLIT2, SMAD1, SMARCA5, SMARCAD1, SMIM14, SMIM43, SMR3A, SMR3B, SNCA, SNX25, SOD3, SORBS2, SORCS2, SOWAHB, SPARCL1, SPATA18, SPATA4, SPCS3, SPINK2, SPOCK3, SPON2, SPP1, SPRY1, SRD5A3, SRP72, STAP1, STATH, STBD1, STIM2, STK32B, STOX2, STPG2, STX18, SULT1B1, SULT1E1, SYNPO2, SYT16, TACC3, TACR3, TAPT1, TBC1D1, TBC1D14, TBC1D19, TBC1D9, TDO2, TEC, TECRL, TET2, THAP6, THAP9, TIFA, TIGD2, TIGD4, TKTL2, TLL1, TLR1, TLR10, TLR2, TLR3, TLR6, TMEM128, TMEM129, TMEM131L, TMEM144, TMEM154, TMEM156, TMEM165, TMEM175, TMEM184C, TMEM192, TMEM33, TMPRSS11A, TMPRSS11B, TMPRSS11D, TMPRSS11E, TMPRSS11F, TNIP2, TNIP3, TRAM1L1, TRAPPC11, TRIM2, TRIM60, TRIM61, TRIM75, TRIML1, TRIML2, TRMT10A, TRMT44, TRPC3, TSPAN5, TTC29, TXK, UBA6, UBE2D3, UBE2K, UCHL1, UCP1, UFSP2, UGDH, UGT2A1, UGT2A2, UGT2A3, UGT2B10, UGT2B11, UGT2B15, UGT2B17, UGT2B28, UGT2B4, UGT2B7, UGT8, UNC5C, USO1, USP17L2, USP38, USP46, USP53, UTP3, UVSSA, VEGFC, WDFY3, WDR1, WDR17, WDR19, WFS1, WWC2, YIPF7, YTHDC1, ZAR1, ZBTB49, ZCCHC4, ZFP42, ZFYVE28, ZGRF1, ZNF141, ZNF518B, ZNF595, ZNF718, ZNF721, ZNF827

Column: 42003_2020_1077_MOESM3_ESM.xlsx-Sup_Data_9-Unnamed_14
Caption: We received resected tumor materials from n = **1**  Supplementary Data
Genes (778): ABLIM3, ACOT12, ACSL6, ACTBL2, ADAM19, ADAMTS12, ADAMTS16, ADAMTS19, ADAMTS2, ADAMTS6, ADCY2, ADGRV1, ADRA1B, ADRB2, AFAP1L1, AFF4, AGGF1, AGXT2, AHRR, ALDH7A1, AMACR, ANKH, ANKHD1, ANKHD1-EIF4EBP3, ANKRA2, ANKRD34B, ANKRD55, ANXA2R, ANXA6, AP3B1, AP3S1, APBB3, APC, ARAP3, ARB2A, ARHGAP26, ARHGEF28, ARL10, ARL15, ARRDC3, ARSB, ARSI, ARSK, ATG10, ATG12, ATOX1, ATP10B, ATP6V0E1, B4GALT7, BASP1, BDP1, BHMT, BHMT2, BNIP1, BOD1, BRD8, BRD9, BRIX1, BTF3, BTNL3, BTNL8, BTNL9, C1QTNF2, C1QTNF3, C5orf15, C5orf22, C5orf24, C5orf34, C6, C7, C9, CAMK2A, CAMK4, CAMLG, CANX, CAPSL, CARD6, CARTPT, CAST, CATSPER3, CCDC112, CCDC125, CCDC127, CCDC69, CCL28, CCNB1, CCNG1, CCNH, CCNI2, CCNJL, CCNO, CCT5, CD14, CD180, CD74, CDC20B, CDC23, CDC25C, CDC42SE2, CDH10, CDH12, CDH18, CDH6, CDH9, CDHR2, CDK7, CDKL3, CDO1, CDX1, CENPH, CENPK, CEP120, CEP72, CERT1, CETN3, CHD1, CHSY3, CKMT2, CLINT1, CLK4, CLPTM1L, CLTB, CMBL, CMYA5, CNOT6, CNOT8, COL23A1, COMMD10, COX7C, CPEB4, CPLANE1, CPLX2, CREBRF, CRHBP, CSF1R, CSF2, CSNK1A1, CSNK1G3, CTNNA1, CTNND2, CTXN3, CWC27, CXCL14, CXXC5, CYFIP2, CYSTM1, DAB2, DAP, DBN1, DCANP1, DCP2, DCTN4, DDX4, DDX41, DDX46, DELE1, DEPDC1B, DHFR, DHX29, DIAPH1, DIMT1, DMGDH, DMXL1, DNAH5, DNAJC18, DNAJC21, DND1, DOCK2, DOK3, DPYSL3, DRD1, DROSHA, DTWD2, DUSP1, EBF1, ECSCR, EDIL3, EFNA5, EGFLAM, EGR1, EIF4E1B, EIF4EBP3, ELL2, ELOVL7, EMB, ENC1, EPB41L4A, ERAP1, ERAP2, ERBIN, ERCC8, ERGIC1, ESM1, ETF1, EXOC3, F12, F2R, F2RL1, F2RL2, FABP6, FAF2, FAM114A2, FAM13B, FAM151B, FAM153A, FAM174A, FAM53C, FAM81B, FASTKD3, FAT2, FAXDC2, FBN2, FBXL17, FBXL7, FBXO38, FBXO4, FBXW11, FCHO2, FCHSD1, FEM1C, FER, FGF1, FGF10, FGF18, FGFR4, FLT4, FNDC9, FNIP1, FOXD1, FOXI1, FST, FSTL4, FTMT, FYB1, G3BP1, GABRA1, GABRA6, GABRB2, GABRG2, GABRP, GALNT10, GAPT, GARIN3, GCNT4, GDF9, GDNF, GEMIN5, GFM2, GFPT2, GFRA3, GHR, GIN1, GLRA1, GLRX, GM2A, GNPDA1, GOLPH3, GPBP1, GPR150, GPR151, GPRIN1, GPX3, GRAMD2B, GRIA1, GRK6, GRM6, GRPEL2, GTF2H2, GZMA, GZMK, HAND1, HAPLN1, HARS1, HARS2, HAVCR1, HAVCR2, HBEGF, HCN1, HDAC3, HEXB, HIGD2A, HINT1, HK3, HMGCR, HMGCS1, HMHB1, HMMR, HNRNPA0, HNRNPAB, HNRNPH1, HOMER1, HRH2, HSD17B4, HSPA4, HSPA9, HSPB3, HTR1A, HTR4, ICE1, IK, IL12B, IL13, IL17B, IL3, IL31RA, IL4, IL5, IL6ST, IL7R, IL9, IPO11, IQGAP2, IRF1, IRX1, IRX2, IRX4, ISL1, ISOC1, ITGA1, ITGA2, ITK, JADE2, JAKMIP2, JMY, KCNIP1, KCNMB1, KCNN2, KCTD16, KDM3B, KGD4, KIAA0825, KIAA1191, KIF20A, KIF2A, KIF3A, KIF4B, KLHL3, LARP1, LARS1, LCP2, LEAP2, LECT2, LHFPL2, LIFR, LIX1, LMAN2, LMBRD2, LMNB1, LNPEP, LOX, LPCAT1, LRRTM2, LSM11, LTC4S, LYRM7, LYSMD3, MACIR, MACROH2A1, MAML1, MAN2A1, MAP1B, MAP3K1, MAPK9, MARVELD2, MAST4, MAT2B, MATR3, MCC, MCCC2, MCTP1, MED10, MED7, MEF2C, MEGF10, MFAP3, MGAT1, MGAT4B, MIER3, MOCS2, MRPL22, MRPL36, MRPS27, MRPS30, MSH3, MSX2, MTMR12, MTREX, MTRR, MTX3, MXD3, MYO10, MYOT, MYOZ3, N4BP3, NADK2, NAIP, NDFIP1, NDST1, NDUFA2, NDUFAF2, NDUFS4, NDUFS6, NEUROG1, NHP2, NIPAL4, NIPBL, NKD2, NKX2-5, NLN, NME5, NMUR2, NNT, NOP16, NPM1, NPR3, NR2F1, NR3C1, NREP, NRG2, NSA2, NSD1, NSG2, NSUN2, NUDCD2, NUDT12, NUP155, OCLN, OR2V2, OR2Y1, OR4F16, OR4F29, OR4F3, OSMR, OTP, OTULIN, OTULINL, OXCT1, P4HA2, PAIP1, PAIP2, PAM, PANK3, PARP8, PCBD2, PCDH1, PCDH12, PCDHA1, PCDHA10, PCDHA11, PCDHA12, PCDHA13, PCDHA2, PCDHA3, PCDHA4, PCDHA5, PCDHA6, PCDHA7, PCDHA8, PCDHA9, PCDHAC1, PCDHAC2, PCDHB1, PCDHB10, PCDHB11, PCDHB12, PCDHB13, PCDHB14, PCDHB15, PCDHB16, PCDHB2, PCDHB3, PCDHB4, PCDHB5, PCDHB6, PCDHB7, PCDHB8, PCDHB9, PCDHGA1, PCDHGA10, PCDHGA11, PCDHGA12, PCDHGA2, PCDHGA3, PCDHGA4, PCDHGA5, PCDHGA6, PCDHGA7, PCDHGA8, PCDHGA9, PCDHGB1, PCDHGB2, PCDHGB3, PCDHGB4, PCDHGB5, PCDHGB6, PCDHGB7, PCDHGC3, PCDHGC4, PCDHGC5, PCSK1, PCYOX1L, PDCD6, PDE4D, PDE6A, PDE8B, PDGFRB, PDLIM4, PDLIM7, PDZD2, PELO, PFDN1, PFN3, PGGT1B, PHAX, PHYKPL, PIK3R1, PITX1, PJA2, PKD2L2, PLAC8L1, PLCXD3, PLEKHG4B, PLK2, PLPP1, POC5, POLK, POLR3G, POU4F3, POU5F2, PPARGC1B, PPIC, PPIP5K2, PPP2CA, PPP2R2B, PPWD1, PRDM9, PRELID1, PRELID2, PRKAA1, PRLR, PROP1, PRR16, PRR7, PRRC1, PSD2, PTCD2, PTGER4, PTTG1, PURA, PWWP2A, RAB24, RAB3C, RACK1, RAD1, RAD17, RAD50, RAI14, RANBP17, RANBP3L, RAPGEF6, RARS1, RASA1, RASGEF1C, RASGRF2, RBM22, RBM27, REEP2, REEP5, RELL2, RETREG1, RFESD, RGMB, RGS14, RGS7BP, RHOBTB3, RICTOR, RIOK2, RMND5B, RNF130, RNF14, RNF145, RNF180, RNF44, ROPN1L, RPL26L1, RPL37, RPS14, RPS23, RUFY1, RXFP3, S100Z, SAP30L, SAR1B, SCAMP1, SCGB3A1, SCGB3A2, SDHA, SEC24A, SELENOP, SEMA5A, SEMA6A, SERF1A, SERF1B, SERINC5, SETD9, SFXN1, SGCD, SGTB, SH3PXD2B, SH3RF2, SH3TC2, SHROOM1, SIL1, SIMC1, SKIC3, SKP1, SKP2, SLC12A2, SLC12A7, SLC1A3, SLC22A4, SLC22A5, SLC23A1, SLC25A2, SLC25A46, SLC26A2, SLC27A6, SLC30A5, SLC34A1, SLC35A4, SLC36A1, SLC36A2, SLC36A3, SLC38A9, SLC45A2, SLC4A9, SLC6A18, SLC6A19, SLC6A3, SLC6A7, SLC9A3, SLCO4C1, SLCO6A1, SLF1, SLIT3, SLU7, SMAD5, SMIM3, SMN1, SMN2, SNCAIP, SNCB, SNX18, SNX2, SNX24, SOWAHA, SOX30, SPARC, SPATA9, SPDL1, SPEF2, SPINK1, SPINK13, SPINK14, SPINK5, SPINK6, SPINK7, SPINK9, SPOCK1, SPRY4, SPZ1, SQSTM1, SRA1, SRD5A1, SREK1, SREK1IP1, SRFBP1, SRP19, SSBP2, ST8SIA4, STARD4, STC2, STING1, STK10, STK32A, SUB1, SV2C, SYNPO, TAF7, TAF9, TARS1, TAS2R1, TBC1D9B, TBCA, TCERG1, TCF7, TCOF1, TENM2, TENT2, TENT4A, TERT, TGFBI, THBS4, THG1L, THOC3, TICAM2, TIFAB, TIGD6, TIMD4, TLX3, TMCO6, TMED7, TMED9, TMEM161B, TMEM167A, TMEM171, TMEM174, TMEM267, TNFAIP8, TNIP1, TNPO1, TPPP, TRIM23, TRIM36, TRIM41, TRIM52, TRIM7, TRIO, TRIP13, TRPC7, TSLP, TSPAN17, TSSK1B, TTC1, TTC33, TXNDC15, UBE2B, UBE2D2, UBLCP1, UBTD2, UGT3A1, UGT3A2, UIMC1, UNC5A, UQCRQ, UTP15, VCAN, VDAC1, WDR36, WDR41, WDR55, WDR70, WNT8A, WWC1, XRCC4, XTBD1, YIPF5, YTHDC2, ZBED3, ZBTB35, ZCCHC10, ZCCHC9, ZDHHC11, ZFP2, ZFP62, ZFR, ZFYVE16, ZMAT2, ZNF300, ZNF346, ZNF354A, ZNF354B, ZNF354C, ZNF366, ZNF454, ZNF474, ZNF608, ZNF622
